Paper: PMC7950242 (part 2 of 2)
Gene lists read by software from the paper's tables and supplementary files (Rummagene). Names were converted to human gene symbols, whatever the organism studied; row order is not kept.

Column: aging-13-202536-s002.xlsx-dn_LFH_vs_LFN-Unnamed_1
Caption: differentially expressed genes (DEGs) were identified through hierarchical clustering analyses (Figure 1A, 1B and **Supplementary Table 1**)
Genes (1900): AASDH, AASDHPPT, ABCA13, ABCA7, ABCB1, ABCC8, ABCC9, ABHD12, ABHD6, ABI1, ABL2, ABLIM2, ABRA, ACAP1, ACD, ACHE, ACOT8, ACSF2, ACSL6, ACTA2, ACTG2, ACTN2, ADA2, ADAM19, ADAM28, ADAM8, ADAMTS1, ADAMTS18, ADAMTS3, ADAMTS4, ADAMTS9, ADAMTSL5, ADCK2, ADCK5, ADCY1, ADD2, ADGRA3, ADGRB1, ADGRE1, ADGRF5, ADGRG3, ADGRG6, ADGRL1, ADM, ADPRHL1, ADPRS, ADRA1A, ADRM1, AFF2, AFG2B, AGER, AGO4, AGRN, AGT, AIFM1, AIFM3, AIM2, AJAP1, AK5, AKAP12, AKAP19, AKAP6, AKAP7, AKIP1, AKNAD1, ALAD, ALAS1, ALAS2, ALB, ALDH1A2, ALDH1B1, ALKAL2, ALOX5, ALOX5AP, ALPL, ALX4, AMOT, AMPD3, ANAPC10, ANGPT1, ANK1, ANKDD1A, ANKRD13B, ANKRD13C, ANKRD16, ANKRD26, ANKRD29, ANKRD33B, ANKRD6, ANKS1B, ANLN, ANO1, ANO2, AP2S1, AP4M1, AP5S1, APOBEC3A, APOBEC3D, APOBEC3F, APOBEC3G, APOBR, APOE, APOL4, APOLD1, AQP9, ARAP2, ARC, ARHGAP15, ARHGAP20, ARHGAP24, ARHGAP25, ARHGAP4, ARHGAP9, ARHGDIB, ARHGEF18, ARHGEF25, ARHGEF33, ARID1B, ARID2, ARID5A, ARID5B, ARK2C, ARL15, ARL4C, ARL5B, ARMC6, ARMH1, ARNT2, ARPC4, ARPIN-AP3S2, ARSI, ASB9, ASCC1, ASL, ASPM, ASRGL1, ASXL3, ATAD3A, ATAD3C, ATF3, ATF5, ATF7IP2, ATG10, ATG101, ATG16L1, ATG16L2, ATG3, ATG4A, ATP1B3, ATP2A3, ATP5F1D, ATP5MF, ATP5MJ, ATP5PF, ATP6V0B, ATP6V1C2, ATP6V1E2, ATP8B1, ATP8B4, ATP9B, ATXN7, AVPR1A, AZU1, B3GNT5, B4GALT3, BAG1, BAIAP3, BANP, BARD1, BASP1, BATF, BATF3, BAX, BBIP1, BCL11B, BCL2A1, BCO1, BCORL1, BEST1, BID, BIRC3, BLVRB, BMAL1, BNIP1, BOLA3, BPGM, BPI, BPIFC, BRAT1, BRCA1, BRD1, BRICD5, BSN, BTBD10, BTG2, BTG3, BTN3A1, BUD13, BYSL, C10orf62, C10orf88, C11orf21, C11orf52, C11orf91, C11orf96, C12orf43, C12orf75, C14orf119, C15orf62, C16orf54, C16orf89, C17orf58, C19orf33, C1QTNF1, C1QTNF9, C1orf122, C1orf162, C1orf198, C1orf226, C1orf54, C20orf96, C2CD4B, C2orf76, C3orf62, C3orf70, C4A, C5orf15, C6orf141, C6orf47, C7orf25, C8orf48, C9orf43, CA1, CA4, CACNA1A, CACNA1C, CACNA1H, CACNA2D2, CACYBP, CALD1, CAMK2A, CAMK2G, CAMP, CAPN11, CAPN5, CAPN6, CARD10, CARD11, CARD9, CARMIL2, CASKIN2, CASP1, CASP4, CASP7, CASP8, CASQ2, CASTOR1, CASZ1, CATSPERT, CAVIN2, CBARP, CBX2, CBX4, CC2D1B, CCDC102B, CCDC12, CCDC125, CCDC136, CCDC183, CCDC61, CCDC7, CCDC77, CCDC85C, CCDC88B, CCDC9, CCL17, CCL2, CCNF, CCNJL, CCNL1, CCNT1, CCNYL1, CCRL2, CCSER1, CD101, CD19, CD2, CD200, CD226, CD247, CD300A, CD300E, CD300LF, CD37, CD3E, CD48, CD53, CD6, CD7, CD82, CD83, CD8A, CD96, CDC14A, CDC20, CDC26, CDC37, CDCA7, CDCA7L, CDH1, CDH24, CDIN1, CDK1, CDK18, CDK5R1, CDKN1A, CDKN1C, CDPF1, CEACAM1, CEACAM6, CELSR2, CEMIP2, CENPK, CENPU, CENPV, CENPW, CENPX, CEP120, CEP131, CEP19, CEP20, CEP57, CEP57L1, CEP85L, CES4A, CFAP161, CFAP251, CFAP410, CFAP58, CFP, CH25H, CHAF1B, CHD5, CHL1, CHRM3, CHRNA10, CHRNE, CHST11, CHST15, CHST2, CHTF18, CIB1, CISD2, CISH, CIT, CITED4, CKMT2, CLC, CLCA2, CLEC12B, CLEC16A, CLEC4A, CLEC4E, CLEC4F, CLIC5, CLSTN2, CMPK2, CNN1, CNN2, CNOT6, CNTFR, CNTN1, CNTN3, CNTNAP3, COCH, COL4A6, COQ7, CORO1A, CORO7-PAM16, COX10, CPA3, CPAP, CPEB1, CPLX1, CPS1, CPSF4, CPVL, CR1, CRABP1, CRADD, CRB1, CRIP3, CRISPLD2, CRMP1, CRYBG1, CSDC2, CSF2RB, CSF3, CSF3R, CSGALNACT1, CSK, CSRNP1, CST7, CSTA, CSTF2, CTDP1, CTF1, CTLA4, CTNNA3, CTSC, CTSG, CTSS, CTTNBP2, CTXN3, CUL2, CX3CL1, CXCL2, CXCL3, CXCL8, CXCR1, CXCR2, CXCR4, CXXC4, CXorf38, CYB5D1, CYB5R2, CYB5R5, CYBA, CYCS, CYP11A1, CYP39A1, CYP4F3, CYS1, CYTH1, DAB2IP, DACT1, DAGLB, DALRD3, DAPP1, DAXX, DCAF12, DCAF12L2, DCAF4, DCLK2, DCLRE1C, DCST2, DDIT3, DDR1, DDX54, DEDD2, DEF6, DEF8, DEFA3, DEFA4, DENND10, DENND2D, DENND4A, DEPDC7, DERA, DES, DGKB, DGKD, DGKG, DHH, DHODH, DHRS13, DHRS4, DHRS7B, DHTKD1, DHX58, DIO3, DIPK1B, DIRAS3, DLEC1, DLG3, DLG4, DMAC2, DMGDH, DMTN, DNAAF11, DNAAF5, DNAJC18, DNAJC6, DNASE1L3, DNER, DNPEP, DNPH1, DOCK2, DOK5, DOK6, DOLK, DPEP2, DPF3, DPH1, DPP8, DPY30, DRAM1, DSC3, DTD2, DTL, DTNA, DTX1, DTYMK, DUS3L, DUSP10, DUSP26, DUSP5, DUSP8, DYNLT4, DYSF, E2F5, EBF4, ECSCR, EDNRA, EFHC2, EFHD2, EFNB2, EGR1, EGR2, EGR3, EHD1, EID2, EIF4EBP1, ELANE, ELL, ELOVL5, EMB, EMC2, EMCN, EMID1, EML4, EMSY, ENC1, ENKD1, ENO3, ENTPD2, ENTPD3, ENTREP1, EPAS1, EPB41L1, EPM2A, EPN1, EPX, ERBB3, ERCC6, ERGIC2, ERMN, ERO1B, ESM1, ESRRA, ETV3, ETV5, ETV6, EXD3, EXOC3L1, EXOSC5, EYA1, F2RL3, FAM107A, FAM110B, FAM13C, FAM162B, FAM171A2, FAM53C, FAM76B, FAM86B1, FANCE, FANCF, FAR2, FARSA, FASTKD3, FAT3, FBN2, FBRSL1, FBXL13, FBXL22, FBXL8, FBXO16, FBXO27, FBXO39, FBXO6, FCAR, FCER1A, FCGR1A, FCGR2A, FCGR3A, FCGR3B, FCHO1, FCMR, FCN1, FCRL1, FCRL2, FCRL3, FECH, FEN1, FERMT3, FES, FGD3, FGF12, FGF17, FGF7, FGFBP3, FGGY, FGR, FHIT, FILIP1, FILIP1L, FKBPL, FLAD1, FLNC, FLOT2, FLT4, FMC1-LUC7L2, FMNL1, FNDC4, FOSB, FOSL1, FOSL2, FOXN2, FOXO4, FOXO6, FPR1, FPR2, FRAT1, FRAT2, FRMD1, FRMD8, FRS2, FUOM, FUT1, FUT7, FUZ, FXYD3, FZD3, GAB2, GABRR2, GAD1, GAGE10, GALNS, GALNT14, GALNT6, GARIN4, GATA2, GATA6, GATM, GBP1, GBP5, GCA, GCNT2, GDF11, GDF15, GEM, GEMIN5, GFI1, GFI1B, GFRA1, GFUS, GHDC, GHRL, GINS1, GIPC1, GIPC2, GIPC3, GJA1, GLA, GLIS1, GLT1D1, GMFG, GMNN, GMPR, GMPR2, GNG2, GNG4, GNLY, GNPDA2, GP5, GPAA1, GPN2, GPR162, GPR183, GPR27, GPR65, GPR83, GPSM3, GPX8, GRAMD1B, GRB2, GREB1L, GREM2, GRHL1, GRID2, GRIN2A, GRK2, GRK6, GRPEL2, GTF2A1L, GTF2F1, GTF2IRD1, GTPBP8, GUCY1A1, GUF1, GZMB, H1-5, H2AC7, H2BC15, H3C4, HACD1, HAGHL, HAL, HAPLN2, HAUS4, HAUS5, HBA1, HBA2, HBB, HBD, HBG1, HBG2, HCAR2, HCFC2, HCLS1, HCST, HDDC3, HDGFL3, HEATR6, HEBP2, HECW1, HELZ2, HERC2, HERC5, HEXIM1, HEXIM2, HGD, HGF, HK3, HLA-DQA2, HLX, HMBS, HOPX, HOXA7, HP, HPS5, HSCB, HSD17B10, HSD17B3, HSH2D, HSPA6, HSPB6, HSPE1-MOB4, HTATIP2, HTR4, HTRA4, HVCN1, HYAL3, HYDIN, ICAM1, ICAM3, ICAM4, IDH3B, IDI1, IDO1, IER2, IFFO2, IFI16, IFI30, IFIT2, IFIT3, IFT54, IGF2BP3, IGFBP3, IGFLR1, IKZF3, IL10RA, IL15, IL15RA, IL17RA, IL17RD, IL18BP, IL18RAP, IL1B, IL1R2, IL1RN, IL20RB, IL33, IL4I1, IL4R, IL6, IL6R, IL7R, INCA1, INPP5J, INPP5K, INTS12, INTS4, IQCC, IQCK, IQCN, IQGAP2, IQSEC3, IRAK1, IREB2, IRF1, IRF4, IRF7, IRF8, ISG15, ISG20, ISYNA1, ITGA8, ITGAL, ITGAM, ITGAX, ITGB2, ITGB6, ITGB7, ITIH4, JADE3, JAK3, JAML, JAZF1, JPH2, JUN, JUNB, JUND, KANK3, KBTBD11, KBTBD2, KBTBD4, KBTBD8, KCNA1, KCNA5, KCNAB1, KCNE1, KCNE3, KCNH2, KCNJ14, KCNJ15, KCNJ2, KCNJ8, KCNN3, KCNT2, KCTD1, KCTD15, KDM6B, KEL, KIF21B, KIF3C, KIF9, KIFC1, KIT, KITLG, KLF1, KLF11, KLF7, KLHL17, KLHL18, KLHL25, KLHL32, KLHL33, KLHL38, KLHL6, KLKB1, KLRG1, KMT5C, KNDC1, KPNA2, KPNA4, KPTN, KRABD4, KRCC1, KRT13, KRT14, KRT15, KRT17, KRT222, KRT4, KRT5, KRT6B, KRT8, L3MBTL3, LACC1, LAIR1, LAMA3, LARS2, LAT, LAT2, LCN2, LCORL, LCP1, LCP2, LDB3, LDLR, LDLRAP1, LDOC1, LEMD3, LGALS12, LGALS2, LGI4, LIF, LIG1, LILRA5, LILRA6, LILRB2, LIMK2, LIN7A, LITAF, LMNA, LMNB1, LMOD1, LOC400499, LOXHD1, LPAR5, LPCAT4, LRFN1, LRG1, LRP3, LRPPRC, LRRC10B, LRRC17, LRRC25, LRRC32, LRRC4, LRRC45, LRRC46, LRRC4B, LRRC70, LRRC8B, LRRN2, LRWD1, LST1, LTB, LTF, LY9, LYN, LYPD3, LYRM1, LYRM9, LYSET, LYSMD2, LYZ, MAB21L2, MACROH2A2, MAD1L1, MAFF, MAGEF1, MAL, MAMLD1, MAP1LC3A, MAP3K12, MAPK11, MAPK4, MARCHF8, MARS2, MAS1, MAST4, MBNL3, MCM2, MCM4, MCM5, MCM6, MCM8, MCOLN1, MCOLN2, MCRIP2, MCTP1, MCTP2, MCU, MDGA1, MED20, MED26, MED29, MEFV, MEPCE, METTL13, METTL26, MEX3D, MFHAS1, MFNG, MFSD12, MFSD2B, MGAT3, MICB, MID1, MIEN1, MIER3, MIF, MIF4GD, MIMS1, MIOS, MLF1, MLLT3, MME, MMP25, MMP8, MMP9, MMRN1, MNDA, MOAP1, MOB2, MOBP, MON1A, MOSPD1, MPDU1, MPHOSPH9, MPO, MPZ, MROH6, MRPL1, MRPL12, MRPL15, MRPL2, MRPL22, MRPL30, MRPL36, MRPL49, MRPL55, MRPS27, MRPS28, MRPS35, MRRF, MS4A1, MS4A14, MSANTD1, MSC, MST1R, MT1A, MT1F, MT3, MTHFD2L, MTHFS, MTSS2, MVB12A, MVB12B, MX1, MX2, MXD1, MYBL2, MYC, MYCBPAP, MYG1, MYH11, MYL2, MYL3, MYL4, MYLK, MYLK3, MYO1F, MYO1G, MYO7A, MYO9B, MYOCD, MYOM2, MYRIP, MYZAP, MZB1, MZT2A, NAA38, NAA60, NAALAD2, NABP1, NAGPA, NALF1, NAMPT, NANOS1, NAP1L5, NBEAL2, NBPF20, NBPF3, NCAPD3, NCAPG2, NCEH1, NCF1, NCF2, NCKAP1L, NCOA7, NDOR1, NDUFAF6, NDUFB7, NDUFS8, NFAM1, NFATC2, NFE2L3, NFIL3, NFKB2, NFKBIB, NFKBID, NFKBIZ, NFU1, NHLRC4, NHSL1, NIBAN3, NKAIN2, NKG7, NLK, NLRC4, NLRC5, NLRP12, NLRP3, NME1-NME2, NME8, NMNAT2, NMRAL1, NOC3L, NOC4L, NOCT, NOD2, NOL4L, NOP10, NOS1AP, NOS3, NPAS4, NPFF, NPIPA5, NPY1R, NPY5R, NR2F1, NR4A1, NR4A2, NR4A3, NRGN, NRN1L, NSMCE1, NTM, NTNG2, NTPCR, NTRK1, NUDCD2, NUDT10, NUDT14, NUP210, NUP88, NUP98, OAS2, OASL, OGFOD2, OGFOD3, OLA1, OLFM2, OLFM4, OLR1, OPCML, ORAI2, ORM1, OSCP1, OSER1, OSR1, OXSM, P2RX1, P2RX5, P2RX7, P2RY13, PABIR3, PADI2, PADI4, PAFAH1B3, PAGE2B, PAK1, PAK1IP1, PALLD, PALM2AKAP2, PAOX, PAPOLG, PAQR9, PARD6A, PARD6G, PARP1, PARVB, PARVG, PAWR, PAX1, PCBP3, PCDH15, PCDH17, PCDH7, PCDHA13, PCDHB6, PCED1B, PCGF5, PCP4L1, PCYT2, PDE4B, PDIK1L, PDLIM3, PDP2, PDZD7, PEAK3, PEAR1, PECR, PEDS1, PEG10, PELI3, PERM1, PEX16, PEX3, PF4, PGAM4, PGAP1, PGAP6, PGBD2, PGD, PGGHG, PGPEP1, PHF12, PHLDA2, PHOSPHO1, PIGA, PIGQ, PIGX, PIK3AP1, PIK3CD, PIK3CG, PIK3R2, PIK3R5, PIP5K1B, PITPNC1, PITPNM2, PKHD1L1, PKMYT1, PKNOX1, PKNOX2, PLA1A, PLA2G4B, PLA2G5, PLAC8, PLB1, PLCB2, PLCG2, PLCXD2, PLCXD3, PLD5, PLEK, PLEKHA2, PLEKHA6, PLEKHG1, PLEKHG2, PLEKHO1, PLEKHO2, PLK1, PLLP, PLP1, PLXNB1, PLXNC1, PML, PNKP, PNMT, PNP, PNPT1, POLD1, POLD3, POLM, POLR3B, POP7, POPDC2, POT1, PPARA, PPBP, PPFIA2, PPIF, PPIL6, PPM1F, PPP1R12A, PPP1R12B, PPP1R15A, PPP1R15B, PPP1R16B, PPP1R2, PPP6R1, PPT2, PRAM1, PRDM1, PRDM15, PRDM16, PRDM8, PRDX5, PRG2, PRKAA2, PRKCB, PRKG1, PRMT9, PRODH, PROX1, PRPF31, PRPH, PRPS2, PRSS27, PRTN3, PRX, PRXL2B, PSD4, PSEN2, PSMB9, PSORS1C1, PTAFR, PTCD1, PTCH2, PTCHD1, PTER, PTGER4, PTGFRN, PTGS2, PTHLH, PTN, PTPN6, PTPN7, PTPRC, PTPRCAP, PTPRJ, PTRH1, PTRHD1, PUM3, PXMP2, PYCARD, PYCR3, QPCTL, QPRT, QRICH2, R3HDM4, RAB11FIP3, RAB1B, RAB20, RAB31, RAB36, RAB38, RAB3A, RAB3C, RAB3IP, RAB40A, RAB40AL, RAB43, RAB44, RAB8B, RAB9B, RAC2, RAD18, RAD51C, RAD54B, RALB, RALGPS2, RALY, RANBP17, RAPGEF4, RARRES2, RASAL3, RASGRF2, RASGRP4, RASL10A, RASSF2, RBBP8, RBM12, RBM18, RBM20, RBM38, RBM4B, RBM7, RBPMS, RBPMS2, RCAN1, RCAN2, RCBTB1, RCSD1, REC8, RECQL4, RELB, RENBP, RETN, REV3L, RFC5, RFESD, RFX1, RFX7, RGS11, RGS12, RGS14, RGS4, RGS6, RGS7BP, RHAG, RHBDF2, RHD, RHNO1, RHOG, RHOH, RHPN1, RINL, RIPK3, RIPOR2, RIPOR3, RMI2, RNASEH2C, RND1, RNF122, RNF123, RNF148, RNF166, RNF180, RNF182, RNF185, RNF19A, RNF220, RNF44, RNFT2, RNLS, ROGDI, ROPN1L, ROR1, RPEL1, RPIA, RPL26L1, RPP38, RPP40, RPS6KA1, RPUSD1, RRAD, RRM2, RRP36, RSAD2, RSPO3, RTL5, RTL8A, RTN1, RTP4, RUMY1, RUMY2, S100A8, S100A9, S1PR5, SALL4, SAMD3, SAP18, SAPCD1, SARDH, SASH3, SBSN, SCAMP3, SCML4, SCN1B, SCN4A, SCN4B, SCNN1B, SCUBE3, SDC1, SDC3, SEC14L4, SECTM1, SELE, SELP, SELPLG, SEMA4A, SEMA4D, SEMA4G, SEMA5A, SEMA6B, SEMA7A, SEPSECS, SEPTIN4, SERPINB9, SERPINF2, SERTAD1, SFMBT2, SFR1, SFXN2, SGCA, SH2B2, SH2D3C, SH2D4A, SH3BGR, SH3BP1, SH3GL1, SH3TC1, SH3TC2, SHANK2, SHANK3, SHARPIN, SHB, SHC2, SHCBP1, SHISAL2A, SHOC2, SIGIRR, SIGLEC9, SIGMAR1, SIK1, SIMC1, SIPA1, SIPA1L3, SIRT6, SKA1, SLA, SLC10A6, SLC11A1, SLC12A1, SLC12A9, SLC13A4, SLC15A3, SLC16A12, SLC16A14, SLC16A6, SLC16A9, SLC1A3, SLC20A2, SLC22A3, SLC25A14, SLC25A25, SLC25A42, SLC25A44, SLC26A11, SLC27A3, SLC29A2, SLC29A3, SLC2A14, SLC2A3, SLC35B1, SLC35F2, SLC39A4, SLC45A4, SLC4A1, SLC52A2, SLC52A3, SLC67A2, SLC6A16, SLC6A17, SLC6A8, SLC6A9, SLC75A1, SLC7A7, SLC7A8, SLC7A9, SLC8A1, SLC9A5, SLFN12L, SLFN14, SLIT3, SLITRK4, SLX9, SMAD9, SMAP1, SMAP2, SMARCC1, SMDT1, SMG6, SMIM8, SMPD3, SMURF2, SNCA, SNRPD1, SNX16, SNX20, SNX30, SOCS3, SORL1, SOX12, SOX15, SOX17, SOX7, SP140, SP140L, SPAG1, SPAG5, SPATA22, SPATA2L, SPDYA, SPEG, SPESP1, SPI1, SPINT1, SPINT2, SPN, SPNS2, SPOCK2, SPRED3, SPRING1, SPRR3, SPSB4, SPTA1, SPTB, SPTLC3, SRD5A3, SRF, SRGN, SRL, SRPK3, SRSF2, SS18L2, SSTR2, SSX2IP, ST3GAL2, ST6GALNAC2, ST8SIA6, STAB2, STARD10, STARD3, STARD5, STAU2, STC1, STIL, STIM1, STK11, STOX2, STX7, STXBP2, STXBP6, SUGP1, SULT1B1, SULT1C4, SUOX, SUPT3H, SURF6, SUSD1, SUV39H1, SVBP, SVIL, SYCE1L, SYCP2, SYK, SYNDIG1, SYNDIG1L, SYNE2, SYNJ1, SYNPO2, SYTL1, TACC3, TAF10, TAF4, TAGAP, TAL1, TAMALIN, TANC2, TAP1, TATDN3, TBC1D10C, TBC1D25, TBC1D31, TBC1D9, TBKBP1, TBL3, TBX18, TBXAS1, TC2N, TCEAL1, TCEAL2, TCEAL3, TCF19, TCIM, TCOF1, TDP1, TEAD2, TEAD3, TEAD4, TEC, TECPR1, TECPR2, TECR, TEK, TENT5C, TFF3, TFPI2, TGFB2, TGM1, TGM3, THBD, THEMIS2, THG1L, THOP1, THRA, THRB, THSD4, THSD7A, THSD7B, THTPA, THUMPD3, TICAM2, TICRR, TIE1, TIMM10, TIMM17B, TIMM29, TJAP1, TLE3, TLL1, TLR1, TM4SF1, TM6SF1, TMC4, TMCC1, TMCC2, TMEM102, TMEM108, TMEM132A, TMEM141, TMEM164, TMEM200A, TMEM203, TMEM216, TMEM254, TMEM255A, TMEM35A, TMEM53, TMEM69, TMEM70, TMEM71, TMEM74B, TMEM81, TMEM86A, TMEM87B, TMPRSS11D, TMPRSS5, TNF, TNFAIP2, TNFAIP3, TNFAIP8, TNFRSF10A, TNFRSF10D, TNFRSF12A, TNFRSF13B, TNFRSF1B, TNFSF12, TNIP3, TNMD, TNNC1, TOMM5, TOP1MT, TOR2A, TOR4A, TOX, TP53BP2, TP53I3, TP53INP2, TP73, TPM2, TPM4, TPMT, TPPP2, TPST2, TPX2, TRADD, TRAF3IP3, TRAF7, TRDN, TREML1, TRIB1, TRIM10, TRIM41, TRIM58, TRIM62, TRIM69, TRIM74, TRIM9, TRIP13, TRIT1, TRMT10A, TRPM2, TRPV2, TRUB1, TSC22D2, TSHR, TSHZ2, TSPAN32, TSPO2, TSPYL2, TSTD1, TTC12, TTC5, TTLL1, TTLL4, TTLL7, TTYH3, TUB, TUBB1, TWIST1, TWNK, TYMS, UBALD1, UBALD2, UBASH3B, UBE2A, UBE2E3, UBE2K, UBE2L6, UBE2Q1, UBE2S, UBN1, UBR7, UBTD1, UCHL3, UCN, UPF3B, UPK3B, USP7, UTP20, VAC14, VANGL2, VAV1, VDR, VEGFC, VEPH1, VGLL3, VIP, VIPR1, VIPR2, VN1R1, VNN2, VPS16, VPS37B, VPS50, VPS9D1, VRK1, WARS1, WAS, WDFY4, WDR25, WDR37, WDR49, WDR81, WDR83, WDR83OS, WDSUB1, WFDC2, WFS1, WHRN, WIPF3, WIZ, WNK2, WNK4, WNT10A, WNT2, WRAP53, WSB2, XAB2, XKR6, XKRX, XPNPEP2, YBX3, YJU2, YPEL3, ZBTB12, ZBTB46, ZBTB49, ZC3H12B, ZC3HC1, ZCCHC10, ZCCHC12, ZCCHC18, ZCRB1, ZDHHC12, ZDHHC15, ZDHHC3, ZFP36, ZFP41, ZFYVE26, ZGLP1, ZKSCAN7, ZNF112, ZNF143, ZNF155, ZNF174, ZNF185, ZNF20, ZNF205, ZNF219, ZNF236, ZNF253, ZNF280C, ZNF331, ZNF346, ZNF350, ZNF366, ZNF367, ZNF382, ZNF404, ZNF408, ZNF439, ZNF442, ZNF48, ZNF516, ZNF529, ZNF541, ZNF549, ZNF550, ZNF559-ZNF177, ZNF571, ZNF574, ZNF583, ZNF668, ZNF671, ZNF678, ZNF689, ZNF724, ZNF726, ZNF749, ZNF765, ZNF784, ZNF789, ZNF813, ZNF821, ZNF836, ZNF878, ZNG1C, ZNG1F, ZSWIM9, ZWINT
